Gene lists read by software from the paper's tables and supplementary files (Rummagene). Names were converted to human gene symbols, whatever the organism studied; row order is not kept.

Genes (10): TLE2, USP11, VAV3, THAP1, KMT5C, UBE2G1, TNFRSF12A, TNNI3, SMYD3, TNNT2
Column: 726_2015_Article_1956.pdf-4-SMOC2

Paper: PMC4458266
